Paper: PMC8190181
Source: Rummagene, which extracts columns of genes from supplementary tables. Genes are given as human symbols even where the study used another organism, and not in the table's order.

Column: 41392_2021_Article_641.nxml--Factors
Caption: including IL-6, IL-10, IL-11, and IL-22, act as ligands for JAK/STAT signal cascade (Table **3**)  CAF-secreted factors and their roles in cancersCytokineIL-1βIL-6IL-8IL-11IL-17aIL-22IL-23IL-25IL-33ChemokineCXCL5CXCL9CXCL12CCL3CCL5CXCL2CXCL16SDF-1Growth factorsFGF1FGF2FGF9GPERGDF15HGFIGF-1IGF-2TGF-β1VCAM-1OthersADAM17Activin AANXA3AsporinCD9, GAS6CDH-11CLEC3BCollagenFatty acidsFNGal1Galectin-1Grem1HIARHIC-5HMGB1LactateLOXLOXL2LumicanM-CSFMFAP5MKMMP2NAB2Notch3PAI-1POSTNPyruvateRANKLSNAI1TNFSF4uPAWNT2
Genes (34): ADAM17, ANXA3, CCL3, CCL5, CLEC3B, CXCL12, CXCL16, CXCL2, CXCL5, CXCL9, FGF1, FGF2, FGF9, FN1, GDF15, GPER1, HGF, HMGB1, IL11, IL22, IL6, LOX, LOXL2, MFAP5, MMP2, NAB2, NCBP2AS2, POSTN, SERPINE1, SNAI1, TGFB1I1, TNFSF11, TNFSF4, WNT2
